Source: Rummagene, which extracts columns of genes from supplementary tables. Genes are given as human symbols even where the study used another organism, and not in the table's order.

Genes (20): GPR12, CTSG, FCRL1, GPR63, DNTT, ART3, EFHC2, HOXB8, ROS1, NPR3, CD5L, SLC34A2, IL31RA, TRHDE, TRH, SPAG6, PROM1, HOXB9, GFI1B, FOXD1
Column: fimmu-15-1396187.nxml-Table_3-gene; Table_5.docx-0-GSE103344_data_set

Paper: PMC11336574
